Paper: PMC13781821
Source: Rummagene, which extracts columns of genes from supplementary tables. Genes are given as human symbols even where the study used another organism, and not in the table's order.

Column: ADVS-9999-e78731-s012.xlsx-pseudobulk_concordance-Per-candidate-gene_comparison_pooled_cell-level_Wilcoxon_vs_cell-line-blocked_pseudobulk_formal_candidate_genes
Genes (129): CD151, MTRFR, LGALS1, SSTR2, MPHOSPH9, JARID2, MMP2, CIB1, SCG3, GTSE1, B2M, ANAPC5, ELAVL3, NUP107, GNG4, DENR, FBLN1, TMSB10, CHRNA3, SOX11, CD99, MYBL2, HOMER3, SYT11, ELAVL2, FKBP1A, FXYD6, AUTS2, CHGA, ID1, JAKMIP2, FKBP5, ELAVL4, YEATS4, RAB13, NEFH, SBNO1, OLFM1, BCL7A, MLXIP, GLCCI1, SH3BGRL3, CHD7, JOSD2, ANXA2, FADS1, GSE1, GABRB3, PHLDA1, S100A11, FLNA, SATB1, VIM, S100A10, CHGB, SLC35E3, PSME1, TAGLN2, CNOT2, INA, IGFBPL1, KIF1A, CNTFR, C12orf75, TSFM, HSPB1, IGF2BP1, RPL22L1, CRMP1, APLP1, ANXA5, CDK2AP1, TAGLN3, ARPC1B, PSME2, RTN1, MAP2, GATA3, ZCCHC8, TIMP1, TPM1, PROX1, CCT2, LIN28B, KMT5A, NEFM, MYL12A, IGFBP2, KCNQ2, SQSTM1, CLIC1, IFI27L2, TMSB4X, CAST, RHOC, S100A6, CENPV, GFRA2, CERS6, ACVR2B, TMEM97, POLR2L, HES6, NCAM1, EPB41, STRBP, KIF1B, DRAP1, RBCK1, LMNA, VPS33A, FZD3, MDM2, CST3, PDLIM2, MYL12B, ICA1, SPARC, LGALS3BP, KIF5C, NQO1, ZNF704, ASPH, CKB, AHNAK, ASRGL1, PPFIBP1, EML5, SYT14
